Paper: PMC5837291
Source: Rummagene, which extracts columns of genes from supplementary tables. Genes are given as human symbols even where the study used another organism, and not in the table's order.

Column: v1.xml-Table_1-Gene
Genes (53): AFAP1, AGBL4, ALK, BCAN, CARS1, CD74, CEP85L, CLIP1, CLTC, DCTN1, EML4, ERC1, ETV6, EZR, FN1, GOPC, HLA-A, KIF5B, KLC1, LIMA1, LMNA, LRIG3, MPRIP, MSN, MYH9, MYO5A, NACC2, NPM1, NTRK1, NTRK2, NTRK3, PAN3, PPFIBP1, PTPN3, PWWP2A, QKI, RABGAP1L, RANBP2, RNF213, ROS1, SDC4, SEC31A, SHTN1, SLC34A2, SQSTM1, STRN, TFG, TPM3, TPM4, TRIM24, VCL, WDCP, ZCCHC8
